Source: Rummagene, which extracts columns of genes from supplementary tables. Genes are given as human symbols even where the study used another organism, and not in the table's order.

Genes (48): ANLN, AURKA, AURKB, BUB1B, CCNB1, CCNB2, CDC20, CDC25C, CDKN3, CENPA, CENPF, CENPK, CENPN, CEP55, CKS2, CMC2, DLGAP5, GAPDH, GAS2L3, HJURP, KIF14, KIF18A, KIF23, KIF2C, KIF4A, KNSTRN, KRT80, LRR1, MELK, NCAPG, NDC80, NUDT1, POLQ, PRC1, PRELID1, PTTG1, RACGAP1, RRM2, SACK1D, SAPCD2, SKA3, SLC7A5, THOC3, TPX2, TROAP, UBE2C, UBE2T, UHRF1
Column: 41540_2019_90_MOESM4_ESM.xlsx-BRCA_TopPrognosisGenes-Top_50_Poor_Prognosis_Genes
Caption: of the data, the clusters of co-expression (subsequently referred to as modules, Supplemental Table **2**)  Supplemental Table 2

Genes (45): ABAT, ARNT2, BCL2, BTG2, C4B_2, CFAP69, CHAD, CHPT1, CLIC6, CREBRF, CYBRD1, DBNDD2, DNALI1, DRC3, ELOVL5, EPHX2, EVL, FGD3, FMO5, IL6ST, ITPR1, KDM4B, LRIG1, LRP2, MARF1, NAT1, NPY1R, P2RY12, PCM1, PNPLA4, PTPRT, RABEP1, RAI2, RLN2, SCUBE2, SLC27A2, SLC39A6, SLC4A7, STC2, SUSD3, TBC1D9, TMEM26, ZNF385B, ZNF608, ZNF763
Column: 41540_2019_90_MOESM4_ESM.xlsx-BRCA_TopPrognosisGenes-Top_50_Good_Prognosis_Genes
Caption: of the data, the clusters of co-expression (subsequently referred to as modules, Supplemental Table **2**)  Supplemental Table 2

Genes (49): A1BG, A1CF, A2M, A2ML1, A4GALT, AACS, AAGAB, AAK1, AAMDC, AAMP, AANAT, AAR2, AARS1, AARS2, AASDH, AASDHPPT, AASS, ABCA3, ABCA4, ABCA5, ABCB10, ABCB6, ABCB8, ABCC3, ABCD1, ABHD13, ABR, ABRACL, ACO2, ACTR10, ACTR2, ADAM9, ADAR, ADCK5, ADNP2, AGPAT5, AIP, ALG2, AMPD1, AP4S1, ATF3, C14orf93, CCDC17, CPA3, CYFIP2, H2BC12L, HOXB2, MT1E, PCDHB2
Column: 41540_2019_90_MOESM4_ESM.xlsx-BRCA_GeneSets-Unnamed_1
Caption: of the data, the clusters of co-expression (subsequently referred to as modules, Supplemental Table **2**)  Supplemental Table 2

Genes (48): A4GNT, AADAC, AADAT, AATF, ABAT, ABCA1, ABCB4, ABCB7, ABCC1, ABCC10, ABCC3, ABCD4, ABCE1, ABCF1, ABCF2, ABHD11, ABHD12, ABHD18, ABHD3, ACAD8, ACBD3, ACD, ACER3, ACO2, ACOX1, ACTR10, ACTR2, ADAM32, ADAT2, ADGRD2, ADPRM, ADSL, AFG3L2, AGO2, AKAP11, ALDH6A1, ANKRD13D, ANKRD33B, ARHGEF10, ARPC5L, BRK1, CCDC17, CEBPD, H1-2, HDC, HOXB2, HOXB3, PCDHB3
Column: 41540_2019_90_MOESM4_ESM.xlsx-BRCA_GeneSets-Unnamed_2
Caption: of the data, the clusters of co-expression (subsequently referred to as modules, Supplemental Table **2**)  Supplemental Table 2

Genes (51): AAAS, ABCA2, ABCA6, ABCA7, ABCD1, ABCF3, ABHD10, ABHD17C, ABHD3, ABHD5, ABI3BP, ABTB1, ACAD9, ACADVL, ACAT1, ACBD6, ACHE, ACOX1, ACOXL, ACSS2, ACTR1B, ADAT2, ADCK5, ADGRG7, ADH4, ADSL, AFDN, AGTR1, AIFM3, AIP, AKIRIN2, ALDOA, ALG5, ALKBH5, ANKRD12, AP3M2, ARL2, ASB6, ATP2A3, BIN3, CEP89, CSRNP1, H1-3, HOXB3, HOXB4, HPGD, LMTK1, MT1F, PCDHB4, PCDHB6, PRXL2C
Column: 41540_2019_90_MOESM4_ESM.xlsx-BRCA_GeneSets-Unnamed_3
Caption: of the data, the clusters of co-expression (subsequently referred to as modules, Supplemental Table **2**)  Supplemental Table 2

Genes (47): ABCA12, ABCA8, ABCB11, ABCB9, ABCD2, ABCF1, ABCG5, ABHD10, ABHD17B, ABHD6, ABI1, ABI2, ACAT2, ACCS, ACOXL, ACP6, ACTR3C, ACTR5, ADRA2C, AFDN, AGO2, AIFM3, AKAP1, ALDH6A1, ALDOA, ALG12, ALG8, ALG9, ALKBH1, ALKBH5, ANKFY1, ANKRD12, APTX, ASH2L, ATG101, ATG2A, BST2, CCN1, CCNB1IP1, GPATCH1, H1-4, HOXB4, HOXB5, HPGDS, MT1G, PCDHB6, PCDHB7
Column: 41540_2019_90_MOESM4_ESM.xlsx-BRCA_GeneSets-Unnamed_4
Caption: of the data, the clusters of co-expression (subsequently referred to as modules, Supplemental Table **2**)  Supplemental Table 2

Genes (52): ABCA12, ABCA13, ABCA9, ABCC5, ABCC9, ABCF3, ABHD14A, ABHD17B, ABHD8, ABI3, ABRAXAS2, ABTB2, ACACA, ACIN1, ACKR4, ACOT7, ACTL10, ADAM15, ADAT1, ADGRB1, AGAP3, AGAP4, AK9, AKAP1, ALG12, AMBRA1, AMER2, AMZ2, ANKFY1, ANKRD9, AP1B1, APTX, AQP3, ARFGEF1, ARGLU1, ATP5F1A, B3GAT3, BAG4, BBLN, BNIP3L, BORCS8-MEF2B, C4orf33, CDC26, DUSP1, H1-6, HOXB5, HOXB6, MS4A2, MT1H, PCDHB7, PCDHB8, ZNF875
Column: 41540_2019_90_MOESM4_ESM.xlsx-BRCA_GeneSets-Unnamed_5
Caption: of the data, the clusters of co-expression (subsequently referred to as modules, Supplemental Table **2**)  Supplemental Table 2

Genes (52): ABCB1, ABCC2, ABCC5, ABCC6, ABCG4, ABCG5, ABHD14A-ACY1, ABHD16A, ABRAXAS2, ACAD9, ACADM, ACADS, ACAP1, ACOT11, ACTA1, ADGRG1, ADIPOR1, ADNP, AGPAT2, AHI1, ALG13, ALKBH4, ALKBH8, AMD1, AMH, AMIGO3, AMZ2, ANAPC15, AP1B1, AP5M1, APBA1, AQP3, ARHGAP39, ARHGEF7, ARK2N, ATP5F1A, BABAM2, BAD, BRF2, C9orf78, CCAR2, CD79A, CLDN6, EGR1, H2AC6, HOXB6, HOXB7, MT1HL1, PCDHB10, PCDHB8, RGS13, RRAGB
Column: 41540_2019_90_MOESM4_ESM.xlsx-BRCA_GeneSets-Unnamed_6
Caption: of the data, the clusters of co-expression (subsequently referred to as modules, Supplemental Table **2**)  Supplemental Table 2

Genes (53): ABCC4, ABCC6, ABCC8, ABHD14B, ABHD17A, ABHD4, ABHD8, ACADM, ACAP2, ACAT2, ACBD4, ACP1, ACP2, ACTA2, ADRA1D, ADSS2, AGO3, AK9, ALAD, ALKBH1, AMH, ANAPC11, ANKRD13D, ANKRD39, ANKRD49, ANKRD65, ANKS3, ANPEP, APBA1, APEX1, ARHGAP8, ARID1B, ARMC1, ARMC12, B3GAT2, BANF1, BORCS6, BRD9, CAAP1, CAMSAP1, CCDC25, COMMD6, DDHD2, EGR2, H2AC7, HOXB7, HOXB8, MT1M, PCDHB10, PCDHB11, RHEX, SHFL, SPIN3
Column: 41540_2019_90_MOESM4_ESM.xlsx-BRCA_GeneSets-Unnamed_7
Caption: of the data, the clusters of co-expression (subsequently referred to as modules, Supplemental Table **2**)  Supplemental Table 2

Genes (55): ABCC11, ABCC8, ABCG2, ABHD16A, ABL2, ABRAXAS1, ABT1, ACAA2, ACAP2, ACBD5, ACLY, ACP5, ACSL3, ACTB, ACTL8, ADHFE1, AHCTF1, AHCY, AHCYL2, AKTIP, ALG2, AMD1, ANAPC11, ANKRD23, ANKRD9, ANKS3, ANO7, AP2A2, AP4M1, APLP2, ARFGEF1, ARHGAP8, ARHGEF25, ARSA, ASCC3, ATAD2, BABAM2, BMF, C1QBP, C2orf68, C5orf22, CBLN1, CBLN3, CHMP7, EGR3, ERLIN2, H2AC8, HOXB8, HOXB9, MT1X, NBPF8, PCDHB11, PCDHB12, SYT4, ZNG1A
Column: 41540_2019_90_MOESM4_ESM.xlsx-BRCA_GeneSets-Unnamed_8
Caption: of the data, the clusters of co-expression (subsequently referred to as modules, Supplemental Table **2**)  Supplemental Table 2

Genes (56): ABCC11, ABCC12, ABHD17A, ABO, ACAA1, ACACB, ACE, ACE2, ACOT7, ACRBP, ACSL1, ACTN1, ADORA1, ADRA1B, AFTPH, AHSG, AIDA, ALDOC, ANKEF1, ANKRD23, ANKRD26, ANKRD40, AP3B2, APOA1, ARCN1, AREL1, ARF5, ARFGAP1, ARHGAP39, ARID1B, ARL2, ARL6IP1, ARSA, ASCC2, ASF1A, ATP6V1C1, BORCS6, BRMS1, CAB39L, CCDC107, CCK, CLN8, CMPK2, CPNE5, EEF1B2, FNTA, FOS, HOXB9, MT2A, NBPF20, PCDHB12, PCDHB13, PEX39, RIMOC1, SLC18A2, USP14
Column: 41540_2019_90_MOESM4_ESM.xlsx-BRCA_GeneSets-Unnamed_9
Caption: of the data, the clusters of co-expression (subsequently referred to as modules, Supplemental Table **2**)  Supplemental Table 2

Genes (52): ABCC12, ABL1, ACAD10, ACADL, ACADVL, ACOT11, ACOT13, ACOT9, ACSL3, ACSL5, ACTL7B, ACTRT3, AGAP5, AHSA1, AIRE, ALDH9A1, AMER1, ANKRD40, ANKS1B, AP2B1, AP5M1, APPBP2, AQP5, ARF3, ARFGAP3, ARFRP1, ARHGEF5, ARID4A, ARK2N, ARMC1, ARMC5, ASCC2, ASCC3, ATF4, ATG2A, ATP6V1H, B3GNT2, BSCL2, C11orf71, C1QBP, CARS2, CCDC171, CDH7, CMTR1, CNOT7, FOSB, GOLGA7, LSM14A, PCDHB13, PCDHB14, SMCO3, ZFP14
Column: 41540_2019_90_MOESM4_ESM.xlsx-BRCA_GeneSets-Unnamed_10
Caption: of the data, the clusters of co-expression (subsequently referred to as modules, Supplemental Table **2**)  Supplemental Table 2

Genes (53): ABCD3, ABT1, ACAN, ACCS, ACKR1, ACP1, ACSM3, ACTN4, ACTR6, ACVR1, ADA, AKAP10, ALG6, AMFR, ANGEL2, AP2B1, APEX1, APPBP2, ARFGEF2, ARHGEF25, ARL16, ARL6IP4, ARTN, ARVCF, ASF1A, ATAD2, ATF4, ATG14, ATP5MG, ATP6AP1, ATP6V1E1, AZIN1, B3GAT3, BAMBI, C18orf32, C2CD3, CCDC122, CDC37L1, CDK5R2, DCTN6, EEF2, GPAT4, H2AC14, IER2, PCDHB14, PCDHB15, PEX39, RIGI, RRAGB, SKAP1, STARD5, TPSAB1, ZFP28
Column: 41540_2019_90_MOESM4_ESM.xlsx-BRCA_GeneSets-Unnamed_11
Caption: of the data, the clusters of co-expression (subsequently referred to as modules, Supplemental Table **2**)  Supplemental Table 2

Genes (58): ABCD3, ABCG1, ACAP3, ACIN1, ACKR2, ACO1, ACTG2, ACTL6A, ACTL8, ACVR2A, ACYP1, ADA2, ADAM12, ADAT3, AGO4, ALK, ALMS1, ANKRD11, APH1A, ARL16, ARL6IP1, ARMC10, ARMC7, ARPC5L, ARTN, ARX, ASCL2, ATP5F1E, ATP6V0C, ATP6V1C1, ATP6V1E1, ATXN10, B3GNT2, BAD, BCKDHB, BIRC2, BOP1, C11orf68, C11orf71, C17orf100, CAAP1, CDADC1, CDK5RAP2, CHMP5, DDX60, DERL3, DMTN, EIF3D, EIF3F, H2AC15, HGSNAT, JUN, NELL2, PCDHB15, PCDHB16, SPIN3, TPSAB1, ZFP30
Column: 41540_2019_90_MOESM4_ESM.xlsx-BRCA_GeneSets-Unnamed_12
Caption: of the data, the clusters of co-expression (subsequently referred to as modules, Supplemental Table **2**)  Supplemental Table 2

Genes (54): ABCG1, ABHD2, ACE, ACP3, ACSM5, ACTL7B, ACTR3, ACTR8, ACYP2, ADAM12, ADAM33, ADAM8, ADORA1, ALPK1, ALYREF, ANKRD18A, APPL2, ARF1, ARMC5, ARMC7, ARPC1A, ASB6, ASIC2, ASPSCR1, ATF7IP2, ATP6V0A1, ATP6V1H, ATXN10, ATXN2L, BAMBI, BANF1, BCL2L13, BCLAF1, BTC, BUD13, C19orf73, CABYR, CDC16, CDK9, CLTA, DDX60L, DMAC2L, DOCK5, EAF2, EIF3F, EIF3G, H2AC16, HOOK3, JUNB, PCDHB16, SKAP1, SYT4, TLE5, ZFP82
Column: 41540_2019_90_MOESM4_ESM.xlsx-BRCA_GeneSets-Unnamed_13
Caption: of the data, the clusters of co-expression (subsequently referred to as modules, Supplemental Table **2**)  Supplemental Table 2

Genes (54): ABHD12B, ABHD2, ACOT8, ACR, ACSM5, ACTR3B, ACTR6, ACVR1C, ADAM19, ADAM33, ADAMTS2, ADPRS, AKAP8, ALPP, ANKLE1, AP1G1, AREL1, ARHGEF2, ASL, ASPDH, ASPSCR1, ATG101, ATP5MC1, ATP6AP1, ATP6V0A1, ATP6V1D, AXIN1, AZIN1, BCKDHB, BCL2L13, BCR, BDKRB1, BET1L, BEX2, C17orf100, C2CD2L, C8orf33, CA11, CAMKMT, CAPN1, CDK8, CRCT1, DDX31, DHX58, EIF3G, EIF3K, ELP3, H2AC17, IKBKB, KLF4, TENT5C, TPSB2, USP14, ZIK1
Column: 41540_2019_90_MOESM4_ESM.xlsx-BRCA_GeneSets-Unnamed_14
Caption: of the data, the clusters of co-expression (subsequently referred to as modules, Supplemental Table **2**)  Supplemental Table 2

Genes (58): ABHD12B, ABLIM1, ACOT13, ACRV1, ACVR1C, ACVRL1, ACYP1, ADAM17, ADAM2, ADAM28, ADAMTS1, ADAMTS2, ADAMTS4, ADRM1, AGO1, AKAP8L, ALX4, ANKLE2, APOH, APRT, ARHGEF2, ARID4A, ASPHD1, ATOX1, ATP5MC1, ATP5PD, ATP6V0C, ATP6V0E2, ATP9A, BAG5, BCKDK, BCLAF1, BCR, BDKRB1, BDKRB2, BEX3, BKGD, BMF, BOP1, BRD1, C19orf73, CCDC85B, CFAP418, CHAMP1, CHRNB1, CREB3, DTX3L, EIF3K, EIF3L, ENTPD4, FCRL5, H2BC3, KAT6A, KLF6, TPSB2, TRIM63, ZFP14, ZNG1A
Column: 41540_2019_90_MOESM4_ESM.xlsx-BRCA_GeneSets-Unnamed_15
Caption: of the data, the clusters of co-expression (subsequently referred to as modules, Supplemental Table **2**)  Supplemental Table 2

Genes (55): ABLIM1, ABLIM2, ACSBG1, ACTN4, ACVRL1, ACYP2, ADAM10, ADAMDEC1, ADAMTS1, ADAMTS3, ADAMTS4, ADAMTS5, ADCY4, AGPAT1, AKAP17A, ANAPC16, ANKRD16, APRT, ARHGEF11, ARL2BP, ASRGL1, ATG2B, ATP5F1B, ATP5PD, ATRN, ATXN2L, BATF, BCL7C, BDKRB2, BECN1, BEX2, BEX4, BIK, BRMS1, BTC, C22orf39, CA11, CBFA2T3, CCDC107, CCS, CLDN7, CLN5, DCAF12, EIF2AK2, EIF3L, EIF4B, EPHX2, FKBP11, H2BC5, LSM1, QTGAL, TRIM63, VXN, ZFP28, ZNF30
Column: 41540_2019_90_MOESM4_ESM.xlsx-BRCA_GeneSets-Unnamed_16
Caption: of the data, the clusters of co-expression (subsequently referred to as modules, Supplemental Table **2**)  Supplemental Table 2

Genes (59): ABLIM2, ABLIM3, ACSBG2, ACTR1A, ADAMTS3, ADAMTS5, ADAMTS6, ADAMTS9, ADAP2, ADCY4, ADGRF5, ADH5, ADHFE1, AGBL5, AGPAT3, ALLC, ANKMY2, ANKRD27, ARHGEF11, ARID4B, ARL2BP, ATCAY, ATG14, ATMIN, ATP5MC2, ATP6V1F, AURKA, AXIN1, B4GALNT3, BBS9, BCL2L1, BECN1, BEST4, BEX3, BEX5, BLMH, BRD1, BSCL2, CCDC171, CCDC90B, CDC42EP2, CEP15, CHIC2, CLYBL, CNBD2, DCTN3, DNHD1, EIF4B, ERI1, FAR2, FAU, GBP3, GPR25, MAPDA, NSD3, QTGAL, RBIS, ZFP30, ZNF45
Column: 41540_2019_90_MOESM4_ESM.xlsx-BRCA_GeneSets-Unnamed_17
Caption: of the data, the clusters of co-expression (subsequently referred to as modules, Supplemental Table **2**)  Supplemental Table 2

Genes (58): ABLIM3, ACADSB, ACSL6, ADAMTS12, ADAMTS6, ADAMTS8, ADARB1, ADAT3, ADCY7, ADGRF5, ADGRL3, ADK, ADRA1B, AHSA1, AIFM2, AMT, ANKRD36, ANLN, ARID4B, ARL8A, ATMIN, ATP2C2, ATP5F1E, ATP5ME, ATRAID, ATXN7L3, B4GALNT3, BAIAP2, BAZ1B, BCKDK, BCL2L1, BCL2L2, BEX4, BFAR, BLMH, BRCA1, C22orf39, C2CD3, C6orf120, C8orf33, CABIN1, CDC37L1, CDK2AP2, CEP57, CNTROB, COG3, DLG4, DOLK, ERICH1, FAU, FBL, GBP3, GMPR, NEDD9, NR4A1, PLPBP, ZFP82, ZNF83
Column: 41540_2019_90_MOESM4_ESM.xlsx-BRCA_GeneSets-Unnamed_18
Caption: of the data, the clusters of co-expression (subsequently referred to as modules, Supplemental Table **2**)  Supplemental Table 2

Genes (59): ACADSB, ACMSD, ADAM2, ADAMTS12, ADAMTS14, ADAMTS9, ADCY3, ADGRE1, ADGRL3, ADGRL4, ADO, AGAP5, AK1, AKIP1, AMY1C, ANKRD36, ANKRD36B, APLP1, ARL8A, ATP2C2, ATP6V0D1, ATP6V0E1, BAIAP2, BAIAP2L2, BAZ1B, BCAP29, BCL7C, BEX5, BICDL2, BLCAP, BRCA1, BRF1, C11orf68, C17orf75, C8orf82, CACNA1A, CEP295, CEP72, CFAP418, CFL1, CHRNB1, COG6, COPS3, DMAC1, DMAC2L, DOLPP1, EXTL3, FBL, GMPR, GSTM1, GSTO2, HERPUD1, MTRES1, NR4A1, NR4A2, PLPP5, TLE5, ZIK1, ZNF112
Column: 41540_2019_90_MOESM4_ESM.xlsx-BRCA_GeneSets-Unnamed_19
Caption: of the data, the clusters of co-expression (subsequently referred to as modules, Supplemental Table **2**)  Supplemental Table 2

Genes (55): ACMSD, ACOT2, ACTL6B, ADAM10, ADAMTS14, ADAMTS16, ADARB1, ADGRA3, ADGRE2, ADGRL4, ADH1A, AEBP2, AKIRIN1, AKT1S1, ANAPC2, ANKRD36B, ANKRD36C, ARNT, ARPC5, ATP6V0D1, ATP6V1D, ATXN1L, B4GALT7, BCAP29, BCAS3, BCL7B, BCO2, BID, BOLA2B, BORCS8, BTBD6, C17orf75, CABIN1, CAPS, CARD14, CASC3, CASP8AP2, CEP76, CLDN7, COMMD1, COMTD1, CRK, CRYL1, DNAJA1, DPH7, FHIP2B, FJX1, GSTM1, GSTM2, HPR, NR4A2, POLB, PPP1R15A, SHLD1, ZNF134
Column: 41540_2019_90_MOESM4_ESM.xlsx-BRCA_GeneSets-Unnamed_20
Caption: of the data, the clusters of co-expression (subsequently referred to as modules, Supplemental Table **2**)  Supplemental Table 2

Genes (59): ACOT2, ACOT4, ACTL7A, ADAMTS16, ADAMTS18, ADCY3, ADGRE5, ADGRF1, ADH1A, ADH1B, ADH5, AFF4, AGFG2, AGO1, AKT2, ALG6, ANAPC5, ANKRD36C, APOOL, ARV1, ATXN1L, BAG5, BANP, BCAS3, BCL7B, BEST4, BET1, BLOC1S1, BRICD5, BTBD7, C6orf120, CABLES2, CACNA1A, CAPN1, CASC3, CBX1, CBY1, CCDC28A, CEP192, CNBD2, CORO1B, CTDNEP1, CUL4A, CUL5, DPM2, DYM, FAM167A, GSTM2, GSTM3, GSTO2, H2BC9, HSF5, IMPDH2, PPP1R15A, RAB11FIP1, RASD1, VXN, ZNF135, ZNF30
Column: 41540_2019_90_MOESM4_ESM.xlsx-BRCA_GeneSets-Unnamed_21
Caption: of the data, the clusters of co-expression (subsequently referred to as modules, Supplemental Table **2**)  Supplemental Table 2

Genes (58): ACOT4, ACOT6, ACTN2, ADAMTS18, ADAMTSL1, ADCYAP1R1, ADGRG5, ADGRG6, ADH1B, ADH1C, ADI1, AGA, AGO4, AGPAT1, ALDH16A1, ALK, ANKAR, ARF6, ARPC5, ATP5MJ, BANP, BATF, BBS2, BET1, BFAR, BLVRB, BRSK2, BUD23, CARD14, CARNS1, CBX1, CCDC117, CCDC186, CCDC43, CDC42, CDK5RAP1, CHMP1B, CNTROB, COX8A, CTNS, CWC15, CYBC1, DCUN1D2, EDF1, EPG5, FBXO16, GSTM3, GSTM4, H2BC11, IGH, MTRES1, RASD1, RBIS, RNF170, RUSF1, SHLD1, TRIB1, ZNF45
Column: 41540_2019_90_MOESM4_ESM.xlsx-BRCA_GeneSets-Unnamed_22
Caption: of the data, the clusters of co-expression (subsequently referred to as modules, Supplemental Table **2**)  Supplemental Table 2

Genes (54): ACOT6, ACOX2, ACTN3, ADAMTSL1, ADAMTSL2, ADGRA3, ADGRL2, ADH1C, ADIPOQ, ADK, AGGF1, AGPAT3, ALG3, ALKBH3, ANKZF1, AP5B1, ARHGAP11A, ARV1, ATF6, BBS2, BBS9, BCAR1, BICDL2, BNIP1, BUD23, BUD31, C17orf67, CABLES2, CASP8AP2, CBY1, CCDC134, CCDC43, CCNC, CDC27, CDS2, CHCHD7, CHMP5, COPS3, CTTN, CWF19L2, CYBC1, DERL2, DORIP1, ELP1, ERMP1, GSTM4, HELZ2, IMPDH2, KPLCE, SERPINE1, SLC20A2, VPS35L, ZFP36, ZNF83
Column: 41540_2019_90_MOESM4_ESM.xlsx-BRCA_GeneSets-Unnamed_23
Caption: of the data, the clusters of co-expression (subsequently referred to as modules, Supplemental Table **2**)  Supplemental Table 2

Genes (56): ACOX2, ACOX3, ADAMTSL2, ADD3, ADGRF1, ADIPOQ, ADM, ADM5, ADO, AGPS, AGRN, AKAP8, ALKBH2, ALYREF, AP5B1, APOA2, ARHGEF19, AXDND1, BCAR1, BCL2L2, BOLA2B, BSPRY, BUD31, C14orf119, C17orf67, C2CD4C, C6orf52, C8orf82, CALCOCO2, CCDC117, CCDC28A, CCDC85B, CD24, CDC27, CDK12, CDK5RAP1, CDPF1, CEP250, CHD7, CLTA, CRK, DCPS, DDB1, DHRS12, DHX33, DNAAF8, ETFRF1, FBXO25, H2BC12, HELZ2, HERC5, LDLRAD3, SMIM19, TRIB1, ZNF112, ZNF175
Column: 41540_2019_90_MOESM4_ESM.xlsx-BRCA_GeneSets-Unnamed_24
Caption: of the data, the clusters of co-expression (subsequently referred to as modules, Supplemental Table **2**)  Supplemental Table 2

Genes (58): ACOX3, ACSF2, ACY3, ADD3, ADGRA2, ADGRG6, ADM5, ADORA2B, ADPRH, AFAP1L1, AGTRAP, AIF1, AIMP1, AKAP8L, ALKBH7, ANKLE1, AP3S2, APOA2, ARHGEF39, ATF6, B3GALNT2, BBLN, BRF1, BRICD5, BZW2, C1QTNF12, CA8, CALCOCO2, CAPN12, CCDC134, CCDC186, CCS, CD164, CDK12, CDS2, CHCHD10, CHMP4C, CISD3, COA8, COMMD7, CRCT1, CTDNEP1, DCUN1D5, DDX23, DIS3, DVL2, EPB41L4B, EXOSC3, FDFT1, H2BC14, HAPSTR1, HERC5, HERC6, METTL2B, THAP1, ZFP36, ZNF134, ZNF180
Column: 41540_2019_90_MOESM4_ESM.xlsx-BRCA_GeneSets-Unnamed_25
Caption: of the data, the clusters of co-expression (subsequently referred to as modules, Supplemental Table **2**)  Supplemental Table 2

Genes (58): ACSF2, ACSM1, ADGRA2, ADGRD1, ADGRL2, ADRB2, AEBP2, AGFG1, AHDC1, AHNAK, AIM2, AK4, AKAP17A, AMN, ANKLE2, AP4B1, ARL5B, ATOSB, AXDND1, B4GALT3, BTBD6, C1QTNF12, C20orf96, C4BPB, C9orf78, CAPN12, CAPS, CASKIN2, CBLL1, CCNC, CCNK, CD151, CDC40, CDPF1, CEP250, CHRAC1, CISD3, CLPB, COA3, COA8, CPLANE1, CPNE1, CREB3, CTNS, DDX10, DLGAP1, EIF5A, EXOSC2, FZD3, H2BC15, HERC6, HESX1, PHAF1, RUSF1, TM2D2, ZFP36L1, ZNF135, ZNF222
Column: 41540_2019_90_MOESM4_ESM.xlsx-BRCA_GeneSets-Unnamed_26
Caption: of the data, the clusters of co-expression (subsequently referred to as modules, Supplemental Table **2**)  Supplemental Table 2

Genes (54): ABITRAM, ACSM1, ACSS1, ADAM7, ADGRD1, ADM, ADRA2A, AFAP1L1, AFF4, AGPAT4, AIFM2, AKNA, ALAS1, ALLC, ANKRD16, ANKRD2, APBB3, ARID2, ARL9, B3GALNT2, BAIAP2L1, BTBD7, C16orf95, C6orf52, CACNG6, CASKIN2, CBX8, CD24, CDC42BPB, CDC42EP2, CDK19, CDK5, CHCHD10, CHMP4B, CLPS, CLTCL1, COA3, COASY, CRLS1, CXXC1, DERL2, DIP2B, DNAJC4, ELAC2, GNRH1, H2BC17, HESX1, MYC, MYG1, PLAAT2, SPATA31H1, TMF1, VPS35L, ZNF223
Column: 41540_2019_90_MOESM4_ESM.xlsx-BRCA_GeneSets-Unnamed_27
Caption: of the data, the clusters of co-expression (subsequently referred to as modules, Supplemental Table **2**)  Supplemental Table 2

Genes (55): ACSS1, ACSS3, ADAM11, ADORA2B, ADRA2A, AEBP1, AGA, AHNAK, AIMP2, AKR1B1, AKR1C2, ALDH5A1, ANKRD27, ANKRD7, ARHGAP33, ARID2, ARIH1, ASAP2, ATP5MJ, B4GALT3, BCL9, C11orf86, CAMSAP1, CAPN15, CBFB, CBX8, CCDC47, CCNE2, CD164, CDK2AP2, CELF1, CEP57L1, CHKB, CHPF2, COASY, COMMD7, COMT, COPRS, CRNKL1, DCAF12, DHX33, DLAT, DNAAF8, DNAJC15, DPF2, ELP5, FBXW2, FOCAD, GSR, H3C1, METTL2B, PHAF1, PLAAT2, PLAAT5, VDAC3
Column: 41540_2019_90_MOESM4_ESM.xlsx-BRCA_GeneSets-Unnamed_28
Caption: of the data, the clusters of co-expression (subsequently referred to as modules, Supplemental Table **2**)  Supplemental Table 2

Genes (55): ACSS3, ACVR1B, ADAM18, AEBP1, AEN, AGBL3, AGFG1, AGTPBP1, AK1, AKR1C3, ALDH18A1, ALDH3B1, AMT, ANKRD33, ANKRD34A, ARHGEF10L, ARIH1, ARL17A, ASF1B, BAIAP2L1, BOLA1, C16orf95, CBLN1, CCDC47, CCDC78, CDC40, CDC42, CDH1, CEP170B, CFAP410, CFL1, CITED2, CLPB, COG5, COPRS, COPS5, CPD, CPNE1, CRKL, CSNK2A1, DCTN3, DNAJB4, DOCK9, DORIP1, DVL2, EMC6, FBXW5, GBA2, GTF2E2, H3C2, HAPSTR1, HSH2D, NMUR1, PLAAT5, ZNF175
Column: 41540_2019_90_MOESM4_ESM.xlsx-BRCA_GeneSets-Unnamed_29
Caption: of the data, the clusters of co-expression (subsequently referred to as modules, Supplemental Table **2**)  Supplemental Table 2

Genes (56): ACVR1B, ACVR2B, ADAM20, AEN, AFAP1, AGGF1, AGPAT4, AIF1L, AKR1C2, AKT1S1, ALDH1A2, ALG10, ALOX5, AMY1C, ANKRD52, ANLN, ARID1A, ARL17A, BCL9, BPNT1, C14orf119, C20orf96, C22orf23, CBFB, CBLL1, CCDC154, CCK, CDC42EP4, CDK10, CDK19, CFAP410, CGRRF1, CHCHD7, CHID1, CLTCL1, COPG2, COQ3, CPD, CRLS1, CSTF1, CWC25, DLG4, DPAGT1, DRAP1, DTWD1, EIF5A, EXOG, FKTN, GNE, HMBOX1, HSH2D, IFI6, MYC, RPL6, ZNF180, ZNF226
Column: 41540_2019_90_MOESM4_ESM.xlsx-BRCA_GeneSets-Unnamed_30
Caption: of the data, the clusters of co-expression (subsequently referred to as modules, Supplemental Table **2**)  Supplemental Table 2

Genes (54): ACVR2B, ADAM21, ADAMTS15, AFAP1, AFAP1L2, AJUBA, AKR1C3, AKT2, ALDH1L1, ALG10B, ALOX5AP, ANAPC2, ANKS1A, APLP1, ARIH2, ASPM, BOLA1, BROX, C22orf23, CABP2, CACNG6, CBX3, CCP110, CD63, CDC42EP4, CDH1, CDK18, CEP57L1, CHD7, CHMP4A, CLNS1A, COMT, COPS6, CPNE3, CRNKL1, CRYBG1, CTNNBL1, CWC25, CYP27B1, DCAKD, DMAC1, EBPL, EED, EIF1AD, ELAC2, FPGS, GRHPR, H3C7, IFI27, IFI6, IGSF22, RPL9, ZNF222, ZNF227
Column: 41540_2019_90_MOESM4_ESM.xlsx-BRCA_GeneSets-Unnamed_31
Caption: of the data, the clusters of co-expression (subsequently referred to as modules, Supplemental Table **2**)  Supplemental Table 2

Genes (57): ADAM22, ADAMTS13, ADAMTS17, AFAP1L2, AGPS, AGTPBP1, AHNAK2, AKAP7, ALDH16A1, ALDH1A1, ALG14, ALS2CL, AMIGO2, ANAPC5, ANGPT2, ANO8, ATAD5, BPNT1, C1orf35, CABP2, CACNA1B, CAPN10, CCDC85C, CCT6A, CD2BP2, CDH7, CDK10, CDK18, CDR2L, CENPN, CHMP4C, CITED2, COA4, COX5B, CRKL, CSE1L, CSPP1, CYB5R4, DCAKD, DDRGK1, DDX52, DNAJA1, EEF1AKMT1, EI24, ELP5, ESRRA, GLE1, H3C8, HAUS1, IFI27, IFI35, INTS9, NMUR1, RPL10A, ZBED11, ZNF223, ZNF229
Column: 41540_2019_90_MOESM4_ESM.xlsx-BRCA_GeneSets-Unnamed_32
Caption: of the data, the clusters of co-expression (subsequently referred to as modules, Supplemental Table **2**)  Supplemental Table 2

Genes (57): ADAM23, ADAMTS15, ADAMTS19, AFP, AHR, AIF1L, AIFM1, AKR1B10, ALDH1A2, ALG3, ALS2, AMIGO2, AMPD3, ANGPTL1, ANKAR, AP1M1, APOOL, ASH1L, ATG16L2, ATL3, BROX, CACNA1B, CACNB4, CAPN15, CCNK, CCT6B, CDIPT, CDK5R2, CDR2L, CENPT, CENPX, CHRAC1, CINP, COMTD1, COQ3, COX7A2, CSNK2A1, CYC1, DDX27, DDX52, DEPDC5, DHRS11, DHX57, DNAJC21, ELF1, EMC6, ENDOD1, EXOSC1, GTF3C5, HAUS6, IFI35, IFI44, INTS10, LTAP1, RPL10L, RPL6, ZNF230
Column: 41540_2019_90_MOESM4_ESM.xlsx-BRCA_GeneSets-Unnamed_33
Caption: of the data, the clusters of co-expression (subsequently referred to as modules, Supplemental Table **2**)  Supplemental Table 2

Genes (53): ADAM29, ADAMTS17, ADAMTSL5, AHNAK2, AHRR, AIMP1, AJUBA, AKR1E2, ALDH1L1, ALKBH2, AMPD3, ANGPTL7, ANKDD1A, ANKIB1, AP2A1, ARF6, ASH1L, ASXL1, ATP2B3, C1orf35, C1orf53, CACNB4, CALY, CAPS2, CDC42BPB, CDK5RAP2, CENPN, CENPX, CEP95, CES2, CIPC, CLDN3, CORO1B, CPSF4, CRYBG1, CSTF1, CYP27B1, DESI1, DHRS11, DHRS13, DOP1A, EXPH5, FADD, FMC1, H4C5, HINT2, ICMT, IFI44, IFI44L, KCTD9, RPL11, RPL9, ZFTRAF1
Column: 41540_2019_90_MOESM4_ESM.xlsx-BRCA_GeneSets-Unnamed_34
Caption: of the data, the clusters of co-expression (subsequently referred to as modules, Supplemental Table **2**)  Supplemental Table 2

Genes (58): ADAM30, ADAMTS19, ADCY1, AHR, AJAP1, AK2, AKAP7, ALKBH7, AMMECR1, ANGPT2, ANK2, ANKDD1A, ANKRD13A, ANKZF1, AP2M1, ARFGAP2, ASXL1, ASXL2, ATP2A2, ATXN7, C1orf74, CALY, CAMK2B, CCDC78, CDK5, CDK9, CELA2A, CELF1, CENPT, CEP131, CEP95, CFAP20, CLDN4, CLMN, COX8A, CTNNBL1, CYB5R4, DCAF13, DGCR2, DHRS13, DHX35, DHX8, DROSHA, DYNLT1, ESD, EXOG, FAM76B, FXR2, IER3IP1, IER5L, IFI44L, IFIH1, KIF13B, LTAP1, RPL10A, RPL12, ZNF226, ZNF233
Column: 41540_2019_90_MOESM4_ESM.xlsx-BRCA_GeneSets-Unnamed_35
Caption: of the data, the clusters of co-expression (subsequently referred to as modules, Supplemental Table **2**)  Supplemental Table 2

Genes (61): ADAMTS7, ADAMTSL5, ADCY5, AHRR, AK4, AKAP12, AKR1B10, ALKAL2, AMMECR1L, AMN, ANGPTL1, ANKRD13A, ANKRD22, ANKRD29, ANO9, AP2S1, ARHGAP11A, ASXL2, ATF7IP, ATP5F1C, AVIL, C1orf53, CAMK2B, CARMIL3, CCDC146, CEP131, CEP170B, CES2, CFAP73, CFDP1, CHCHD2, CLPS, CNIH1, CRACR2B, CTAGE15, DDHD1, DECR1, DEPDC5, DGCR6, DHX57, DHX8, DIDO1, DNAJC7, DYM, EXOC1, EXOSC8, FIBP, FSAF1, GABARAP, H4C9, IFIH1, IFIT1, IFT74, INPP5E, LEPROTL1, RPL10L, RPL14, SIRAL1, XTBD1, ZNF227, ZNF234
Column: 41540_2019_90_MOESM4_ESM.xlsx-BRCA_GeneSets-Unnamed_36
Caption: of the data, the clusters of co-expression (subsequently referred to as modules, Supplemental Table **2**)  Supplemental Table 2

Genes (59): ADAMTS20, ADCY1, ADCY6, AJAP1, AKAP13, AKAP3, AKR1E2, ALPL, ANAPC7, ANGPTL7, ANKRD2, ANKRD22, ANKRD44, ANO1, ANO10, AP3D1, ARHGEF19, ATF7IP, ATP23, ATXN3, C1orf198, C1orf74, CARMIL3, CCDC154, CDHR1, CECR2, CFAP20, CFAP73, CGRRF1, CHD9, CHPF2, CLCN7, COPS8, CTTN, CUX1, DDRGK1, DERL1, DESI1, DNAJC7, DNAL4, DOP1A, DPM1, DUSP3, ECPAS, EPG5, ERMARD, EXOSC8, FARP1, FDX1, FKBP2, GDF1, IFIT1, IFIT2, IGFBP5, RPL11, RPL15, ZBED11, ZNF229, ZNF235
Column: 41540_2019_90_MOESM4_ESM.xlsx-BRCA_GeneSets-Unnamed_37
Caption: of the data, the clusters of co-expression (subsequently referred to as modules, Supplemental Table **2**)  Supplemental Table 2

Genes (55): ADAMTSL3, ADCY5, ADCY9, AKAP12, AKT3, ALAS1, AMOT, ANAPC10, ANK2, ANKRD44, ANKRD7, ANO4, AOC3, APBA3, ARHGEF39, ATM, AUNIP, AUTS2, BCL9L, C6orf132, CCP110, CDHR1, CEACAM19, CFDP1, CHMP1A, CHMP4A, CLEC16A, COA1, COPS5, COQ6, DDB1, DDX27, DGAT1, DGCR2, DLD, DRG1, DUSP14, DUSP3, DYNLRB1, ERMP1, EZR, FARP1, FBXL3, FOXD4L1, FOXRED1, FSAF1, GEMIN4, H4C11, IFIT2, IFIT3, IMPACT, RPL12, RPL18, ZNF230, ZNF260
Column: 41540_2019_90_MOESM4_ESM.xlsx-BRCA_GeneSets-Unnamed_38
Caption: of the data, the clusters of co-expression (subsequently referred to as modules, Supplemental Table **2**)  Supplemental Table 2

Genes (56): ADAMTSL4, ADCY6, ADD1, AKAP13, ALDH1B1, ALDH5A1, ALKAL2, AMOTL1, ANAPC13, ANKRD13B, ANKRD29, ANO4, ANXA2R, AOX1, AP3S2, APOO, ARL5B, ATP8B1, AURKB, B3GALT1, BEND5, C1orf198, CAMSAP2, CD2BP2, CEACAM19, CHD9, CHMP2A, CHTF8, CLN3, CLTC, COG5, COX16, DDX23, DGCR6, DPY19L4, DUS4L, DUSP14, DYNLT1, EDEM2, EEF1AKMT3, EFTUD2, ETFRF1, FAM120B, FBXL3, FMC1, FNDC3A, GALE, GID4, GLB1L2, H2AC18, IFIT3, IFIT5, INO80C, RPL14, RPL18A, ZNF283
Column: 41540_2019_90_MOESM4_ESM.xlsx-BRCA_GeneSets-Unnamed_39
Caption: of the data, the clusters of co-expression (subsequently referred to as modules, Supplemental Table **2**)  Supplemental Table 2

Genes (55): ADAP1, ADCY9, ADGRB2, AKT3, ALDH18A1, ALDH1L2, ALOX15B, AMPD2, ANK3, ANKRD33, ANO1, ANXA2R, AOAH, AP4B1, APBB1, ARAF, ARL9, ATPSCKMT, ATXN3, AVL9, BBX, BTAF1, C6orf132, CAPN2, CDIPT, CEMP1, CHMP1A, CIAPIN1, CINP, CLTC, COG1, COPG2, CPNE3, CPPED1, DEAF1, DHX35, DNAL4, DSCC1, EFTUD2, EIF1, EIF2S2, EIF4ENIF1, EIF4H, EXOC3, FNDC3A, FXR2, GANAB, GLOD4, HIKESHI, IFIT5, KDM4C, MAN1B1, RPL15, ZNF233, ZNF284
Column: 41540_2019_90_MOESM4_ESM.xlsx-BRCA_GeneSets-Unnamed_40
Caption: of the data, the clusters of co-expression (subsequently referred to as modules, Supplemental Table **2**)  Supplemental Table 2

Genes (55): ADARB2, ADD1, ADGRL1, ALB, ALDH2, ALG10, ALPL, ANGPT1, ANKHD1-EIF4EBP3, ANKRD52, AOAH, AOC1, AOC3, APBB3, APLNR, ARHGDIA, AUTS2, BARD1, BDP1, BMAL1, BTBD18, CAMSAP2, CCT3, CEMP1, CHTF8, CIPC, COG1, COG7, COIL, COPS6, COPZ1, CPSF2, CSPP1, DIDO1, DLGAP1, DRG1, E2F5, EIF1, EPHA1, EPM2A, ERAL1, EXOSC3, FAXC, GABARAP, GPALPP1, H2BC21, HINFP, IFITM2, IGK, KDSR, MAPKAP1, RPL18, RPL22, ZNF234, ZNF302
Column: 41540_2019_90_MOESM4_ESM.xlsx-BRCA_GeneSets-Unnamed_41
Caption: of the data, the clusters of co-expression (subsequently referred to as modules, Supplemental Table **2**)  Supplemental Table 2

Genes (59): ADCK1, ADGB, ADIPOR2, ALDH1A3, ALDH7A1, ALG10B, AMOT, ANGPTL4, ANKS1A, AOC1, AOX1, AP1S2, APEH, APOD, ARMC6, ASAP2, B3GALT1, BBS7, BLOC1S6, CAPN2, CD46, CELA2A, CHGA, CIAPIN1, CLDND2, CLMN, COIL, COQ7, COX11, COX5B, COX6A1, CYC1, DAAM1, DNAJC4, DPM1, EBAG9, EEF1AKMT3, ELMO2, ERAL1, ERBB2, ERMARD, ESS2, EXOC4, FBXL4, GDF1, GPALPP1, H2AC25, HMBS, IFITM2, IFITM3, IL4I1, LONRF1, MED22, MIMS1, RELCH, RPL18A, RPL24, ZNF235, ZNF304
Column: 41540_2019_90_MOESM4_ESM.xlsx-BRCA_GeneSets-Unnamed_42
Caption: of the data, the clusters of co-expression (subsequently referred to as modules, Supplemental Table **2**)  Supplemental Table 2

Genes (56): ADCY2, ADGRB2, ADIRF, ALDH1B1, ALG14, ALPK2, AMOTL1, ANKRA2, ANKRD35, ANO8, AP1S2, APBB1, APBB1IP, APOLD1, APPL1, ASF1B, ASIC1, ATOSB, BBX, BCL2L12, BRD10, CCT3, CDC42SE1, CHGA, CKMT1A, CMC2, COX11, COX7A2, COX7C, CRAMP1, CSNK1D, DAD1, DPF2, DYNLRB1, EEF1D, EIF4ENIF1, ERBB2, ERGIC3, EWSR1, EZH1, EZR, FBXO30, GEMIN4, GRTP1, HOXD13, ICA1, IFITM3, INTS5, IRF7, MAK16, OR2B6, RPL26, VCF2, ZFTRAF1, ZNF260, ZNF320
Column: 41540_2019_90_MOESM4_ESM.xlsx-BRCA_GeneSets-Unnamed_43
Caption: of the data, the clusters of co-expression (subsequently referred to as modules, Supplemental Table **2**)  Supplemental Table 2

Genes (57): ADCY8, ADGRL1, ADPRHL1, ALDH1L2, ALPK3, ALS2, AMPD2, ANKRD13C, ANKRD45, ANXA2, APBB1IP, APLNR, APOBEC3C, ARF4, ASIC3, BCL7A, BDP1, CALCOCO1, CD46, CDC73, CEP43, CKMT1A, CLCN7, CLDND2, CMIP, CMTM5, CNIH1, COX14, COX7A2L, CREBBP, CSNK1D, DCAF13, DCAF7, DDX3X, EDEM2, EFR3A, EXOC2, EZH1, FAHD2A, FAM120B, FASTKD3, GARIN1B, GID4, GRTP1, GTF2F2, HYOU1, IRF7, IRF9, KAT5, KLHL9, MCPH1, MIGA2, RPL22, RPL27, ZBED8L, ZNF283, ZNF329
Column: 41540_2019_90_MOESM4_ESM.xlsx-BRCA_GeneSets-Unnamed_44
Caption: of the data, the clusters of co-expression (subsequently referred to as modules, Supplemental Table **2**)  Supplemental Table 2

Paper: PMC6459838 (part 1 of 35)
